Paper: PMC9631823
Gene lists read by software from the paper's tables and supplementary files (Rummagene). Names were converted to human gene symbols, whatever the organism studied; row order is not kept.

Column: fpsyg-13-979318.nxml--Items; fpsyg-13-979318.nxml--Beta; fpsyg-13-979318.nxml--Unnamed_0
Caption: exposed the linkage with other constructs. The results exposed valid discriminant validity. Tables 3, **4**  Cross-loadingsDC1DC2DC3DC4DC5DG1DG2DG3DG4EP1EP2EP3EP4PS1PS2PS3PS4
Genes (10): PSEN2, OSTC, DSG1, PTGER1, PTGER3, PTGER4, PSEN1, DGAT2L6, AWAT2, DSC2
